Paper: PMC11217143
Source: Rummagene, which extracts columns of genes from supplementary tables. Genes are given as human symbols even where the study used another organism, and not in the table's order.

Column: copd-19-1491.nxml-Table_2-Genes
Genes (31): AIM2 CASP1 CASP3 CASP4 CASP5 CASP6 CASP8 CASP9 ELANE GPX4 GSDMB GSDMC GSDMD GSDME IL18 IL1B IL6 NLRC4 NLRP1 NLRP2 NLRP3 NLRP7 NOD1 NOD2 PJVK PLCG1 PRKACA PYCARD SCAF11 TIRAP TNF
